Paper: PMC9400763
Gene lists read by software from the paper's tables and supplementary files (Rummagene). Names were converted to human gene symbols, whatever the organism studied; row order is not kept.

Column: etat-02-100253.nxml--Unnamed_1
Caption: and P-glycoprotein prevents cancer cells from chemotherapy drug-induced cell death [35]. As shown in **Table 2**  Nociceptive TRP channels in regulating cancer progressionTRPA1TRPC1TRPC3TRPC5TRPC6TRPC7TRPM2TRPM3TRPM8TRPV1TRPV2TRPV3TRPV4
Genes (6): TRPA1 TRPC6 TRPC7 TRPM8 TRPV1 TRPV4

Column: etat-02-100253.nxml--Unnamed_0
Genes (13): TRPA1 TRPC1 TRPC3 TRPC5 TRPC6 TRPC7 TRPM2 TRPM3 TRPM8 TRPV1 TRPV2 TRPV3 TRPV4
